Paper: PMC11145140
Gene lists read by software from the paper's tables and supplementary files (Rummagene). Names were converted to human gene symbols, whatever the organism studied; row order is not kept.

Column: RA-014-D4RA00718B.nxml--Principal_components_of_13C_CSA_tensor_of_erythromycin; RA-014-D4RA00718B.nxml--Principal_components_of_13C_CSA_tensor_of_clarithromycin; RA-014-D4RA00718B.nxml--Principal_components_of_CSA_tensor_of_azithromycin
Genes (20): C4A CD82 BBS9 C2 C5 POLR3G C9 C3 SUPT20H POLR3F TBL1XR1 POLR3H C7 MIEN1 CKLF PLAC8 C12orf57 NUCLEOLIN C6 POLR3E

Column: RA-014-D4RA00718B.nxml--Erythromycin
Genes (15): C9 CD82 SUPT20H C7 C4A C5 C3 C12orf57 C6 POLR3G C2 POLR3F POLR3H CKLF NUCLEOLIN

Column: RA-014-D4RA00718B.nxml--Unnamed_4; RA-014-D4RA00718B.nxml--Unnamed_6
Genes (16): C7 POLR3F C3 CKLF MIEN1 CD82 POLR3H SUPT20H C2 C6 C4A C9 POLR3G C5 C12orf57 NUCLEOLIN
